Paper: PMC10944605
Gene lists read by software from the paper's tables and supplementary files (Rummagene). Names were converted to human gene symbols, whatever the organism studied; row order is not kept.

Column: 12964_2024_1553_MOESM1_ESM.xlsx-Supplementary_Table_1-Unnamed_1
Genes (11): CNN1, MYC, ACTN1, SRC, LIMK1, SMN1, VIM, CFL1, BRD4, ITGB1, ITGA5

Column: 12964_2024_1553_MOESM1_ESM.xlsx-Supplementary_Table_2-Unnamed_1
Genes (11): TAGLN, LIMK1, CNN1, SRC, ACTN1, SMN1, ITGA5, ITGB1, CFL1, RPS18, GAPDH

Column: 12964_2024_1553_MOESM1_ESM.xlsx-Supplementary_Table_5-Unnamed_2
Genes (1872): IL11RA, DBI, EMX2, SPAG6, OMD, HMBS, HLA-DPA1, JPT1, PMPCB, TUFT1, TSC22D3, TTLL7, RNF41, HMG20B, CCNA1, GOT1, IFIT3, SPRY2, HSPH1, LY6H, AKAP11, CEBPD, CTSF, STEAP1B, NUDT7, NPVF, CIRBP, PRR16, IL26, RRAS2, LETMD1, MYT1L, RBL2, TCEA2, SQLE, AGBL2, GDPD5, BTN2A1, ADCY9, TTLL4, HJURP, GPD1, STK17B, FAM20B, TRAPPC6A, SLC2A2, MTAP, FIRRM, DUSP1, SEMA5A, TFR2, C6orf62, C4BPA, ENPP1, TM2D1, PRDM12, DCX, PLA2G5, MCF2L2, NPY2R, PIEZO2, PDK2, GGT5, SMAD6, ADRA2C, KLHL7, CELF3, GLRX2, ZNF343, BHLHE40, HLA-B, KIAA0408, ZBTB17, RAD21, HLA-DQB1, ZNF613, PLEK, PMP22, MRPL52, KCNJ13, SLC38A4, RASGRP1, TRAK2, RPRM, AMD1, CASP2, NOX1, TRAK1, ITIH4, NELL2, FERMT1, ESR1, EXOC7, SPP2, TUBB3, KEL, CTSD, HSD17B2, PDE6C, TIMM8B, MATCAP2, CEACAM7, ATXN1, NRG2, PRKCZ, CXCR3, RUSC2, KRT16, TRMT1, BCL2L11, FUT9, METTL25B, TACSTD2, ZNF22, NRP1, SLC38A6, PNISR, STMN2, RACGAP1, ARHGAP22, SACS, COL21A1, NOVA1, PIAS1, KCNV2, H2BC3, TUBB4A, HEBP1, DBF4, SPRY4, UBE2I, S100G, RBM38, RARA, RBM48, CIDEB, IGFBP1, AURKA, EZH2, SERPINB7, PLCB2, B3GALT4, OAS3, PGLYRP4, TUBB2A, IBTK, CHRDL1, EZH1, PLA2G2A, CCNB1, HTR7, ELF2, FPR3, LTBR, CCHCR1, CCNF, RASAL2, PLEK2, PTTG1, TGFA, OXA1L, TOP2A, ADCY2, PFDN4, LPCAT4, AKR1C1, SP140L, CTIF, TSPAN15, GAS1, CDK2, PGM5, GDF10, SPINK2, ASPH, RGS3, LCP1, DEPDC1, SKAP2, RAB11B, MITF, HOMER1, MLX, AKR1B10, RAD1, SLC23A2, SNX11, BICD1, CKS2, FOS, HS3ST3A1, UBE3B, SECTM1, ANGPT1, TRIB3, RHEB, YKT6, JUP, VSNL1, GLT8D2, TRPC6, ZMYM6, VPS53, MRTO4, TCF7L2, MAPRE1, CPE, TMEM143, CCDC33, DPF3, ATP12A, ANO10, P2RX5, MEF2A, SATB1, BCAS3, MPO, BCL2A1, FABP7, MYO1B, PLXNB1, KPLCE, EDEM3, PDLIM5, TYRO3, ITPR3, SLC39A8, LBH, ATF6, CZIB, ANOS1, MTA2, CH25H, PIGA, P2RX3, AIP, ING4, SYT11, SPC25, CHAC1, GEM, CPN2, BMP8A, ADA, MIS18A, MID2, POU3F3, ANP32E, EVC, HOXB2, OSR2, TCTN1, FGF5, IPO5, TMEM63A, RXRA, ANKRD6, SIRT7, BMP2, CORO1A, ERG, ZNF3, GPR4, OLFM4, RHD, DHFR, GINS1, CSPG4, ALX3, MLLT11, OLR1, CLCA4, KCNK12, PDZRN3, CDK1, HBEGF, CEP57, ESRRG, COLGALT1, ZNF516, PHLDA1, HIVEP3, PPM1H, TNFSF18, CAMK2N1, KLF4, PRLR, CDKL1, MALL, ADH1C, GPM6B, LMCD1, SEC23B, SRCAP, HOXA6, GPR85, CDK2AP2, EPX, TRIP13, ENO1, PRELP, UBE4B, VASH1, HBP1, HSD17B12, PBX1, WLS, UNC13B, PCSK7, NOL4, ADH6, KIAA1549L, ERO1B, DARS2, LAMA4, SHISAL1, PREX2, PBXIP1, PAFAH2, SCNN1A, AMOTL2, CARF, TPH1, TK1, MMP26, ACTC1, STARD13, SMPDL3A, PDE11A, TRPV4, CYP19A1, RFC5, PLN, FDPS, NFKBIE, ZNF550, TFRC, PSMA7, MOBP, ZNF93, PINK1, CDC7, CACNA1G, TLL1, KLF6, FDFT1, RBPMS, RRAGB, ARHGDIB, COL19A1, KCNJ8, ORMDL2, TSR3, CYTH3, DRAP1, SLCO1B3, INSR, PPFIA2, CD44, MRPL17, ADAMTS1, HSPA2, FOXC1, CRABP2, WDHD1, NAA16, NSG2, EREG, AGPAT4, GSTT4, STMN1, ITCH, VAMP2, EPHB6, RAI1, FUS, BCAM, USH1C, MAP2K5, HOXD11, TAB1, TNFRSF4, MAD2L1, MCOLN3, TACC3, GNL3L, DIO2, DNASE2B, TUBG1, TRIOBP, GK3, ORC6, MAP3K5, C1S, FOXF1, PTPRB, CARD10, ADAMTS5, FUCA1, EXOSC8, ZNF395, WDR37, BFSP1, GPR107, ESM1, CX3CR1, RALA, TUBB, DCLRE1B, PDCD11, RB1CC1, MPDZ, PPP1R7, BEST1, TGFB3, NUAK1, SLC48A1, CPA3, GJB1, AURKB, KLHL24, BMAL2, CRELD2, SPAG5, APOE, SLC22A4, HOMER3, UBXN1, COQ8A, PPFIBP2, GALNT6, CALB1, SPSB3, MRPS14, LYPLA2, CHRNG, RRM2, PIGV, GDAP2, AACS, BBS7, WNT5A, KAT6B, FOXE3, PRPS1, FGF17, PPP1R37, MMP12, SNRPF, CENPE, ITGB5, TMEM144, STON1, MNX1, DRP2, CCDC40, MAPK13, GINS4, CCDC88A, ENOSF1, SUGCT, GHRH, CDC6, PTPRT, MRPS27, PPP4R3A, ABCA5, VEGFC, MUC1, ALCAM, PCDH8, FOSL2, SNRK, NBR1, ITGA6, G0S2, UPP1, GAD2, ARNT2, PDE10A, THNSL2, TMCC1, OPN1SW, SLC16A5, IRS2, MALT1, GALE, GPRC5B, IFIT5, SCAF11, CORO2B, HTR1F, MATN1, MRPS12, SCGB1A1, XYLT1, SLC7A1, TREH, TNIK, CEMP1, NTF3, TP63, FABP3, SPDEF, TFAP2B, NTRK3, OAZ3, CHEK1, DAZAP1, MIER2, ARID1A, TTC38, SMARCA4, VPREB1, PLPBP, IL12RB1, KIF11, SNED1, COL13A1, MBNL2, CASP10, KLHL22, BBS1, KIT, ARG2, WDR48, SNTB1, GHRHR, ZNHIT3, FZD3, CNN2, CHRNE, TMEM135, EFHC1, ACBD4, BMAL1, MAPKBP1, SOX9, GSPT1, DNAJC22, KCNA1, VARS1, SAT1, HCFC1R1, COX20, ENOX1, RAB3IL1, EHBP1, MELK, DACT1, KRT4, GRB2, HAUS6, ADCY7, EWSR1, RASSF4, NOP16, FUBP1, CD40, AMIGO2, SH3BP4, ADGRG6, FICD, KIFC1, POLQ, NYNRIN, CYP1B1, MAP1B, ACRV1, SLC33A1, NET1, SIGMAR1, SMTN, TPD52, ATP5MC1, CDC20, DRAM1, HPGD, CSN2, PELI2, POU2F1, RPS6KA1, CENPI, SYCE1L, HTR6, MCF2L, MAP2K6, ARPC5L, GATAD2A, INPP5K, ANKRD10, NEK9, PADI2, GNL2, MYF5, COLEC12, CCL17, FABP5, RUBCNL, AGTR1, TAS2R4, ACSL1, AHNAK2, BRCA1, BIRC5, NPM3, ARHGAP19, MYLK3, NPRL3, FUT1, OPCML, MICB, ST13, ITGB8, MPHOSPH6, EDDM3A, TNNI1, MUC4, DCAF15, BTG2, PASK, LAMP2, LDB2, EPHA7, RND1, ZFAND5, OR2J3, RGS4, HNMT, SMG6, ISCA1, HSPA9, EFHD1, CCDC181, SOS2, RGS6, FLT3, CYP24A1, MAP3K11, DHCR7, SCD, ATP6V1G2, FEN1, GINS2, SLC52A2, SRSF5, ANKRA2, FEM1C, SRP72, ADAM28, CCDC81, RAD52, STC1, MS4A4A, C2CD2, RGS1, CLEC4A, PRND, MMP1, LDHAL6B, CTRB2, TLX1, KAT8, REV3L, C3AR1, STEAP1, IGF2BP3, BUB1B, TIPIN, VDR, THEMIS2, NFYB, KIF3A, PSG1, SHCBP1, STX1A, XPA, IGF1, IGBP1, SWAP70, AOX1, SENP5, CDR2L, FGR, NKTR, OLFML2A, LMO2, GDAP1L1, SREBF1, NIPSNAP3B, HCN4, NSD2, CYCS, HCK, IVNS1ABP, PRSS2, FZD7, RNF17, FBLN2, FGF7, ZSCAN26, THSD4, HCRTR2, UBQLN3, FPR1, SRD5A3, CXCL3, KIF2C, CCND1, SH3GL2, XRCC4, DPT, RAB11FIP2, SRRM2, CSRP2, ADH7, KCNH2, SHOX2, EXOSC7, SCAMP1, PRPF4, PNP, ZC4H2, HMGCS1, NME5, DDX39A, NRXN3, GLMN, STAM2, SRRT, INHBA, ADGRF5, EMC1, IL33R, PRKD1, BEX1, IFT74, MTSS1, PSG6, DBT, CREM, ITGBL1, MAMLD1, APC, RDH11, WDR1, HTR2C, TUBB4B, HOXC13, C1GALT1C1, HIF3A, CHD9, SPATA7, PARVB, TIMP4, NUP54, PLAUR, DDX25, LDB3, DUSP3, OLFML1, PRG2, BST1, MYRIP, ITM2B, VPS11, CDC14B, PHLDA2, NRAS, DLG4, FANCI, PYGO1, ABCA1, TNN, EFHD2, SRPRB, ZNF749, TRPC3, BEND5, SLC4A1, CRHR1, JMJD6, CEP15, BMP2K, GK, HAS2, NEFL, PAX4, MREG, CDH6, GABRA2, TNC, PDSS1, IRGC, PTMS, VAMP4, ZHX2, TRMT44, PRKX, PLA2G4A, CACNA1C, MKRN1, CXCR4, TSGA10, LMOD1, KHDRBS3, CBL, SYT5, DHPS, TNFAIP3, MAGOHB, GATA4, TNS1, PDGFD, GATA3, PHKA1, UCHL3, LIMK1, CENPF, UPB1, HSPG2, SCGB2A1, GLS, PMFBP1, MRC1, LPIN1, NIN, HMGA1, KLK14, DEPDC5, IRAK3, TFAP2C, CUL4B, NQO1, PLEKHA5, THPO, MID1, PSMD1, CPA1, C1RL, OSBPL3, RAP2A, NEK2, YWHAZ, CACFD1, IL32, ZNF33B, C14orf93, CRHR2, ZNF667, RGS2, SAP30, MIPEP, GRAMD2B, NCAPH, MEF2C, FRYL, UPK1B, SVEP1, ELP1, OTUD7B, MYH7B, PITPNC1, MTG1, ZNF710, MANF, EXOC3, PRB1, ACAP1, UBAP2L, RAD23B, BICRAL, ALDH3B2, ARB2A, GP2, ENC1, CAMP, ALOX12, ADM, KCNJ1, POLE2, RAPSN, NCS1, ECM2, SPTBN1, HSD17B6, EVI2B, DUSP5, IL21R, PCGF2, MTCL1, GALNT3, DMPK, MAN2A2, ZFP36L1, SYNJ2, HMMR, ALDH1A1, LSM14A, KCNJ15, GNGT1, C1R, IDI1, EPHA4, PAPPA, PFKFB4, SLC27A2, SNX24, MAP3K13, NDC80, SERPINF1, LIMCH1, ATP1A2, PFAS, SLC6A20, KRT1, SLC13A3, RAB29, KIF18A, H2AC6, EIF5, PSD4, PRKDC, DIDO1, HABP4, SERPING1, WASF3, TCP11L1, SPRED2, CEP55, USP29, GJB5, PRDM9, CD72, COQ7, CEP68, CELF1, PCDHA10, MYH10, CFHR5, MAGEF1, DLGAP5, RBM12, NR2F2, PFDN2, SIAH1, EFEMP1, PEX2, ZCWPW1, RND2, GRN, ERG28, IDUA, TWF2, RGS17, PRSS3, ALDH1A3, MATN4, RFC2, RCE1, DDB2, TRIO, CNIH3, TTLL12, RCC1, GCAT, PTGFR, NUSAP1, TTK, GDPD2, JAKMIP2, NKX3-2, SLC25A30, SNRPA1, ZER1, KRT6B, STIL, UBL3, CCN5, CASS4, NR4A3, FBXL5, RNASE4, SLC25A13, PXDC1, FAM135A, GPX4, EDA, ZNF451, SLIT2, PTPN22, NFKBIB, ELOB, PAQR4, TNFRSF14, FST, PDE4B, ZPR1, GLP1R, FARSA, PCNX2, TRAM1, RNPS1, SIGIRR, ECEL1, HOXB6, WNT7B, EDDM3B, FAIM2, CLIC3, CREBL2, CA12, RHOBTB3, MAGEB4, CAMK2B, BEX4, CLIC5, FOXH1, DONSON, NOP2, MAST4, PLK4, FGF21, VGLL3, KIF14, PLAU, ASAP3, ITGA2, CD3G, HLA-G, SPRY1, RLN2, B9D1, MAP4K3, CENPA, PRSS50, MGLL, MED8, GYG1, SMR3B, DPP3, MECOM, SNX10, APBB2, RGS11, ZFP69B, U2AF2, MAD1L1, DNMT1, PRKCA, HNRNPH1, ETV1, ATP1B1, FLT3LG, FAH, CLEC1A, SPINK4, CNOT8, CD28, TTC28, INHBB, ULK2, SLIT3, PRUNE2, AANAT, GRM3, NUMA1, RASAL1, TMEM204, BIN1, MEST, RAD51D, FRMD4B, H2BC14, FOXN3, RNMT, ZDHHC17, SETBP1, HSPB3, PTPRN2, IGFBP3, CCNA2, CENPN, S100A12, TM4SF1, KIF5C, CALML4, CLDN18, SORD, SSBP2, KCNV1, CBX7, RNASEH1, CLEC1B, ICA1, KLK2, PDGFB, F2RL1, B3GALT2, TOM1L2, DNAJC6, TKT, GAR1, ARNT, FCGR2A, EIF2D, CKAP4, TELO2, FAM107A, RNF125, PLAC8, ODF2, PVR, NT5E, HK1, ADH1B, CHD5, CXCL11, DCAF8, KDELR3, B4GALT4, KIZ, DDX54, DOCK6, AGGF1, PCDHGC3, HOXA10, MECP2, MARK2, PTPRR, BDNF, PDLIM7, RECK, KRT7, HTRA1, ARHGEF16, PCOLCE, OR1D5, TAPBP, MYO5A, MME, CCZ1B, IDH3A, LDLRAD4, PRRX1, LRRC59, CDKN1B, GPRC5A, PLAAT3, FADS2, SLC30A3, RTN2, MAGEC1, FCER2, RHOBTB1, ACSBG1, F10, EPHB1, CEP63, TMEM158, KLHDC2, KIF18B, FOXO1, RRBP1, MMP11, FOXF2, POLG, CDC25C, NLRP1, CLCNKB, CDC45, MOGS, KLRC4, MAPRE2, ANK1, PSG4, TUBB6, CCNP, PLCE1, FAP, IDO1, TSC2, NDP, GRIA1, MUC5B, DENND5B, SLC4A4, AUNIP, EPS15L1, RAC2, KANK2, ST8SIA4, FCN2, SLC25A22, CRISPLD2, NCOA2, ANKRD28, TBX1, ANPEP, ZNF215, ACSL3, BORA, GARRE1, KCNIP2, AP4S1, CDKN2D, BPGM, FKBP5, VN1R1, FNBP1L, IDH1, GNB5, THOC6, UPF3A, MBNL3, PTGS2, PRM1, TIAM1, KRT2, DSPP, SBSPON, AGAP2, OTUD4, PGM3, UBE2N, PSG7, TH, SLC22A17, DHX35, PSMD14, CTSK, ZNF350, ZNF32, ACAT2, MMP8, FOSL1, AGT, DCN, CACNA2D3, HPRT1, ART3, VCL, PRSS12, F12, SH2B3, PRORP, GTSE1, ITGA5, JAG1, CSNK1A1, TMEM123, ANKRD36B, CNTNAP1, TIAM2, H2BC5, ADAP1, MSX2, HLA-F, HSPA4, PAK1IP1, DCSTAMP, RAD54L, SLC4A5, SYNGR1, USP22, ELOVL6, EXPH5, CDH20, BUB1, WWTR1, ADRA1A, RECQL, PBK, ACTR2, RUNX3, ACOX1, SH3GL3, PDE1A, NAV3, BCAR3, CD84, SPSB1, SMARCA2, CDCP1, ZNF277, DNM3, GSAP, EIF4B, ELAC2, DMXL2, INSIG1, PIEZO1, IFNG, HTN1, INTS3, CAP1, ROR2, FPR2, MGAT4C, SSX2IP, IMPA2, USP12, EPYC, APOBEC3B, SFRP4, ZNF493, DOCK4, TCL1A, DPP4, IL20RA, WDR13, JAM2, C1GALT1, CDKN1C, FBLN5, TGM4, CRIPT, DEF8, TAX1BP1, STMN3, KL, RNF103, MMP15, TM4SF20, HOXB5, DTWD1, VGLL4, AQP1, PGRMC2, NR4A1, FAT4, CWH43, DNAJB9, GNA14, DRD5, NES, ADAM30, PDSS2, THYN1, CTNNA3, TSPAN3, ECT2, CALCRL, PDIA2, PKP4, STK38, NAP1L2, RUFY3, HSD3B2, RHO, CPM, GNAL, CFHR2, HLA-C, HMGCR, NCAPH2, MFSD1, PDE4A, TM7SF2, MFAP5, GREM2, SOCS1, OVOL2, NMT2, NEDD9, GRIK2, COL5A3, HECA, MLPH, CCNG2, PAX5, NR5A2, COTL1, DHODH, GUSB, MMRN2, MAPKAPK3, ST6GALNAC5, PPP2R2B, ACACB, TTBK2, RAI2, TPD52L1, EHD4, STC2, RAD51, KLF11, TUBA1A, CD22, CHN2, EPB41L5, WDR19, FDXR, PRPH2, PPM1A, HES2, FBXL6, AMELY, PODXL, CRBN, HSPB2, BLZF1, DNAJC10, HNRNPDL, SC5D, PTGES, ATAD2, EBP, FZD2, CACNB1, SELL, ITM2C, ENG, FSCN1, TNNC1, SV2A, TMEM47, TCEAL1, STXBP6, CDC42, RPL31, GADD45B, HPCAL1, GABRR1, SF3A2, DAAM2, EEF1E1, PRDX3, ID2, TP53I11, PDK3, GAL, EDN3, PHF10, TPX2, PLGRKT, DNAJC4, ARHGAP44, MAP3K9, IFI44L, PCDH1, CEMIP, HOMER2, DZIP3, GSTM4, RAB27A, HGF, UBA6, TDRKH, ORM1, H2AJ, OR10H1, DENND2B, ACTMAP, TJP2, KRT84, TFAP4, GJA4, MEAK7, ASPA, PDLIM4, DOCK9, HMGA2, TRIM22, ANG, SLC2A5, ACOT11, NETO2, FAM110B, MYT1, GFOD1, CASP5, HSD17B11, FAXDC2, GOLIM4, MINDY1, SMAGP, SLC35A2, DSC3, ZNF771, KIF20A, WNT2, MYBL2, ODC1, SCNN1G, HEPH, NANOG, SMPD2, RIPOR2, TNFRSF21, AMBN, TULP2, DTL, FGF2, AGFG2, PDIA6, DAPK1, MYOZ3, ACACA, DAPK2, ITIH3, RREB1, CLN5, ANXA3, SPAST, CADM1, C1orf116, PDGFRA, FCGRT, ICOSLG, MOSPD3, L1CAM, CLCA2, SLC20A1, CEP162, ANGPTL2, TCF12, INVS, EPHA3, BMP7, DUSP7, PLPP3, ADAM23, DKK4, HLA-E, SGK1, SFXN1, STOM, TRIM14, RAB40B, TARP, CSNK1D, FBLN1, SERINC2, LACTB2, MTRF1L, NSDHL, NCAPG, CD93, DKK1, CALCA, GON4L, PCSK2, ASMT, OPN3, CEBPA, ARMC7, TUBA4A, LTBP1, TYMS, GAA, KLF9, SYT12, MTUS1, CCT8L2, SAG, BCL11B, GCC2, GPRASP1, MT1HL1, TWIST1, WDR91, RCAN2, ZFP2, MKI67, SEC14L2, TAF1A, TMEM140, RABGAP1, WEE1, WSB2, KRAS, NME1, NUP210, RGN, ICAM3, AOPEP, EPS8L1, NUCB1, CDH2, CDH1, WWC1, RASGRP3, CDCA3, EXOG, SZT2, GCH1, PKIA, EFNB2, CEP85, AMPH, CCDC170, RRP15, R3HDM1, PCMTD2, MICAL2, ACOT7, CPQ, GNAS, SIX2, KLK6, LRRFIP1, THG1L, KCNC1, EDN1, DHX40, DAAM1, PPP1R14B, SNRPD1, IFIT1, MS4A1, OSBPL1A, SRSF7, TFDP2, AGRP, ITGA3, TRPV2, ZWILCH, KIF4A, CYP39A1, DNAJB4, MDM2, SLC12A3, PLSCR4, FAM174B, PTGDS, NPR3, PMAIP1, SBNO2, SLC24A1, PPIL2, ERMAP, OS9, WASL, ARHGAP6, PLA2G3, CTAG2, FOXA2, ERAP1, CENPM, SSTR5, AJAP1, MTMR9, AGPAT5, PLD1, GJC1, MGAT5, ARPC1B, IRS1, MTHFR, TRPM8, GLRA2, CYB561, DTX4, GAREM1, MVD, CCDC85B, FHL1, ZNF345, DIAPH1, FGFR2, TIMM17A, LPXN, CTDSPL, RSRC1, HDAC9, TLE4, PRAMEF12, PTPRJ, SIGLEC8, ECSIT, SSH3, EBF2, UPK1A, CHD3, CLDN5, BCL2L2, ADAMDEC1, ARHGAP26, ACAA2, OR2H2, SRD5A1, LRP8, MAT1A, CNNM4, CD226, CTF1, GAS7, GINS3, CAPN3, ERMP1, SLC47A1, RALGPS1, CCN6, DR1, ZNF117, SMC1A, ATP6V0A2, CYP1A2, RBM14, TSPAN6, SEMA3F, TNFAIP6, HLF, PLXNC1, DPPA4, PTGIS, TRIM2, RRP9, FANCA, MSMO1, LENEP, PRC1, DUSP6, SLC35E3, NOTCH3, CCNE2, FXR1, SRPX2, SLC11A1, UCP1, CELSR1, VAC14, CSF1R, OR3A1, TREM1, SDF2L1, LDLR, CHRM4, ITPKA, TBCE, NR5A1, GGCT, JADE1, YIPF6, GIMAP4, CD33, GMFG, ST3GAL1, ATN1, SLCO4C1, ESPL1, DHRS3, UBE2C, OCLN, GABARAPL1, FASN, LAMA2, MIA2, ANK2, NSD3, SLC2A6, BRSK2, EVI5, NOS1AP, ADRM1, MCUB, SERPINA1, TLX2, GRIN1, GMPR2, CEP97, HYOU1, ABCF2, PDXK, MINDY2, KLHL35, MST1, PFKP, RALGDS, RYR2, PHF2, IL4R, SAMD4B, CCDC28A, NBEA, AK6, GABRA1, IL17B, COL14A1, MYCL, MOG, FASTK, HTR2B, ADGRG1, CAMKK2, THBD, ZWINT, MN1, PECAM1, POPDC3, LYST, TSPAN7, PEX16, UBXN7, SNCA, CHRM3, NAALAD2, GPR88, PROM1, MLLT3, PTCH1, GTF2IRD2B, ADRA2A, ARMC6, KCTD12, NPR1, PSG11, PLPPR1, LSM4, TPST2, COBLL1, PRKACG, DIXDC1, CTDSP2, PTGER4, GRAP, TLE3, BAMBI, PTP4A3, ENDOD1, NOX4, MXI1, H2AC14, MCM5, CSTF2, PTGER3, CAPN6, BRDT, PTPRC, KRT9, NGB, AGRN, IFIT2, TJP3, CA3, RGS12, PRMT2, MTCH2, FGA, HOXD13, TUBA1B, PRKCD, PPP4R3B, SELENOP, STAT2, SYNPO2L, XRCC6, GNAI1, BCL11A, SSTR2, CLIP3, ZCCHC14, LOC728392, ANK3, HTR2A, TBC1D15, HUS1, ALDH6A1, CLIC2, DPEP2, GFER, TSPY1, CALHM2, GRM5, ACLY, EPAS1, IGF1R, PSG9, AIF1, PPL, SIM1

Column: 12964_2024_1553_MOESM2_ESM.pdf-0-Unnamed_2
Genes (14): NBEA, PLEKHO2, MCC, WEE1, LPAR6, PPM1K, PCDH18, ADHFE1, SLC9A9, RUMY2, ZEB2, ACACB, PAQR5, COQ8A

Column: 12964_2024_1553_MOESM2_ESM.pdf-0-Unnamed_5
Genes (20): FOXJ2, CEBPB, CEBPA, SREBF1, POU3F2, MECOM, PAX4, REPIN1, NR6A1, TP53, JUN, PBX1, SRF, TCF3, PPARG, GATA1, RFX1, YY1, RUNX1, PAX2
